Paper: PMC10951224
Gene lists read by software from the paper's tables and supplementary files (Rummagene). Names were converted to human gene symbols, whatever the organism studied; row order is not kept.

Column: 41467_2024_46686_MOESM10_ESM.xlsx-Supplementary_Data_7-Unnamed_3
Genes (5): ANGPTL3, ANGPTL4, APOA5, APOC3, LPL
